Paper: PMC9777191
Source: Rummagene, which extracts columns of genes from supplementary tables. Genes are given as human symbols even where the study used another organism, and not in the table's order.

Column: cancers-14-06193.nxml--ID_Gene
Caption: using SYBR Select Master Mix (Applied Biosystem, Foster City, CA, USA) and gene specific-primers (**Table 1**)  Real-time PCR primer sequencesTBPVEGFAId1Id3SERPINE1SnaI1SnaI2TEM7TWIST
Genes (5): SERPINE1 VEGFA TWIST1 PLXDC1 TBP
